Paper: PMC6682263
Gene lists read by software from the paper's tables and supplementary files (Rummagene). Names were converted to human gene symbols, whatever the organism studied; row order is not kept.

Column: kisl-11-04-1585165.nxml--Donor
Caption: one donor that died at acute onset of T1D were included in the study (**Table 1**)  Characteristics of the donors included in the morphological analysisND1ND2ND3ND4ND5ND6ND7ND8ND9ND10D1
Genes (6): MT-ND3, MT-ND5, MT-ND6, MT-ND2, MT-ND4, MT-ND1

Column: kisl-11-04-1585165.nxml--Encoding_gene_and_its_expression_in_previously_published_datasets
Caption: one donor that died at acute onset of T1D were included in the study (**Table 1**)  Characteristics of the donors included in the morphological analysisND1ND2ND3ND4ND5ND6ND7ND8ND9ND10D1
Genes (9): DEFB4A, DEFA1B, DEFB4B, DEFB1, DEFB103A, CAMP, REG3A, GP2, DEFA4
